Gene lists read by software from the paper's tables and supplementary files (Rummagene). Names were converted to human gene symbols, whatever the organism studied; row order is not kept.

Genes (25): HRG, APOA1, ORM1, KLKB1, PON1, GSN, CRP, SERPIND1, C1S, APOA2, C9, FN1, ITIH2, TF, A2M, RBP4, AFM, APOM, AHSG, SAA1, SERPINA1, SERPINA3, LRG1, APOC2, SERPINA4
Column: 1477-5956-11-27.nxml--Gene_symbol; 1477-5956-11-27.pdf-3-Gene_symbol
Caption: with those in presurgical sera of AAA patients (Table 1) and TAA patients (Table **2**)  Proteins with differential levels in postsurgical sera compared with those in presurgical sera of TAA patientsSAA1CRPORM1SERPINA3LRG1SERPINA1C9C1SGSNAHSGAPOA2SERPINA4APOA1RBP4TFAPOMHRGFN1PON1KLKB1APOC2A2MITIH2AFMSERPIND1

Genes (18): FN1, PON1, SERPINA3, TF, HRG, SERPINA4, GSN, ITIH2, A2M, RBP4, APOA1, AHSG, APOA2, SAA1, ORM1, LRG1, C9, SERPINA1
Column: 1477-5956-11-27.pdf-2-Gene_symbol

Paper: PMC3698092
